Source: Rummagene, which extracts columns of genes from supplementary tables. Genes are given as human symbols even where the study used another organism, and not in the table's order.

Genes (734): LPAR2, EMC9, DEPDC1B, CDCA3, H2BC11, FOXRED1, PRX, TGFBI, DLG5, H2AC16, H2BC18, ZNF560, RHNO1, PLCXD1, BST2, KNL1, KIF20B, H3C15, ADORA2A, ADAMTSL2, PAGR1, H2BC10, MACROH2A2, H4C6, LMNB2, H3C12, PKDCC, DDX11, HVCN1, RNF24, CENPM, MCF2L2, ITGB3BP, RPL35, LAG3, CDC42EP4, RASGRP4, ZMYM3, KIF15, CDK5RAP2, COLEC12, C1RL, H2AC12, ATAD2, MEGF6, SMC2, RAD51B, PKMYT1, ANKRD33B, ASTN2, KDR, RACGAP1, KIF14, CD300LG, CDCA5, ADGRA2, PINX1, CKS2, TMEM88, RNASE1, SLC9A5, H2AX, H1-4, ZNF331, RUNX1, H1-2, WDR62, NIFK, TBC1D10C, THSD8, ZAP70, TMBIM1, FASN, ID1, SERHL2, NLRC3, TYRO3, FRAS1, FBL, CCDC194, MAP3K6, IL10RA, AEBP1, NEMP1, GTSE1, ERVH48-1, GRAP2, PRR11, FADS1, LYL1, PDLIM1, CD24, SP9, PDE3B, MYB, MYO15B, UGT3A2, MAD2L1, UCP2, H3C10, SEZ6L2, PRC1, ADARB2, ITGA9, GLUL, H4C2, PML, NCKAP1L, MPL, CHEK2, SLCO4C1, EME1, HMBOX1, NSD2, SMAGP, PCDHB15, TSC22D3, SLC6A6, NXF3, LRRC3, ADAMTS10, S100A4, RPL21, ZNF423, RECK, LPIN2, PSRC1, MRC1, H2AC21, NCAPD2, SULT1A3, CARHSP1, IFI27, MCM2, CEP128, TRPV4, TSPAN5, CACHD1, SELE, CLDN7, KIFC1, SOX5, FANCM, HLA-DRB1, AKR1C3, ANKS1A, HAPLN1, TMEM97, PKN3, TMEM63A, GJC1, SKA1, SPINDOC, TAL1, GPSM3, PLEKHG3, H1-5, NKD1, SERPINB9, SAPCD2, GABBR1, C21orf58, ADAMTS12, CECR2, FBLN1, ECM1, FZD7, FADS2, MLEC, FANCI, CPXM1, AUNIP, SP6, SGK1, CDKN3, LFNG, SPECC1, ZNF462, H3C8, FIGNL2, RRM2, CEP78, LYZ, TMEM37, H2AC4, SPC24, JDP2, GIPR, SNRPA, KIF7, CEP85, BCR, LRRN4, IGFBP4, POLA2, TACC3, MN1, SELENOP, FANCD2, RPL24, STIL, STK26, TPX2, H4C3, DERA, TNXB, H2BC6, CHTF18, NOS1AP, FUT8, MEIS3, TOP2A, AMOT, CEP72, USHBP1, PLK1, ZNF765, ADCY4, ART4, TEAD2, ERF, BAIAP3, ADSS1, KCP, LIFR, CBX1, PSTPIP2, CDH24, RECQL4, TNIK, CNTRL, SOX7, PPP2R5D, FBXO17, SULT1A4, ZNF273, RFC2, DZIP1, DAAM1, HAAO, RASL10A, ARHGAP11A, SEMA3G, STON1, SREBF2, HASPIN, ZNF496, RNF26, PRKRIP1, H2BC15, CDCA8, DACH1, NPM2, EPHB6, RFWD3, HCST, GGCX, NUDT1, H4C9, HS3ST3A1, GSTCD, H2BC5, SALL1, CDCA7, FBXL19, THY1, SMAD6, SBSPON, RAD54L, TOPBP1, TEAD4, IMPA2, PKP4, MPST, CDC42BPG, IL18R1, CPED1, RUNX1T1, SULT1A1, DZIP1L, LAMC3, H4C11, CPAMD8, CORO2A, VANGL2, LIN28A, KIF2C, POLE, PROCA1, NTAQ1, CENPF, PTTG1, LIG1, LRRC75B, ATP8B3, ANLN, TCF20, C18orf54, KIF26A, ERCC2, CENPE, NLGN2, SYNGAP1, CCDC150, CBX2, CCNB2, MDFI, FIBCD1, SELL, AFAP1L2, NCAPD3, AP1B1, NEFH, TIAM2, DEPDC1, CEMIP2, IFI16, CCNA2, BRINP1, GINS4, CDC20, TULP3, CCDC34, H3C7, CDT1, KIF4A, AKAP19, ZNF124, CCNB1, NCAPH, DEF6, ZEB2, HAUS5, GCNT4, OTX2, NEK2, CENPK, HEY2, SLC2A3, DNMT3B, PASK, AMIGO2, GSE1, SPON1, KIF11, GSTZ1, SMAD7, SHF, LAMA1, SGO2, TIMELESS, LAPTM4B, REEP4, DYRK4, CTNNBL1, WDR86, FES, PIF1, HIC2, ABI3, HAPLN3, MRC2, KAT7, NYNRIN, HMGB2, EVC2, SP5, ANPEP, PPIH, P2RX4, ADGRE2, CKAP2L, HLA-DQB1, ULBP1, ORC6, WFDC2, POLQ, BAIAP2, NTS, CCNB1IP1, BAIAP2L1, RCOR2, SVEP1, PLCB3, RPS3A, MKI67, DOCK7, POLD1, KLK1, L1TD1, H4C1, RNASEH2A, SULT1A2, H3C1, TROAP, PRTG, P3H2, MMD, AGER, MYO1F, TGFBR1, ZNF778, NET1, FCN3, TENT5B, INSYN2B, GRIN2D, H2AC20, ITGB2, MELK, RTTN, SALL4, KRT8, H4C4, H4C8, H3C13, ORC1, XRCC3, HTRA2, LRRN2, H4C12, PLCD1, EMID1, DIAPH3, CALM3, LMNB1, CR1L, NAGA, PAK1, EPS15, G2E3, DTYMK, TMPO, RPS6KA1, SCD, TRIM71, NDE1, ZMYND8, CDC25C, CCHCR1, VAMP8, MYO7A, SALL3, H2AC13, FANCA, FLI1, BCL2L12, SNAI1, BUB1B, NCAPG, DIO3, GP1BA, CROCC, SAMSN1, NUP205, SLCO2A1, HMGA1, MYORG, CYP1A1, MCM10, CALML4, IGF2BP1, MYBL2, ZBTB39, ZNF813, MRAP2, FAXDC2, EPHB4, FOXM1, ITGA2B, WNT9B, SRC, PARP1, POC1A, SDCCAG8, ZNF93, BMPER, FANCE, H2BC14, APOBEC3D, CKAP2, GAD1, AACS, ATP2A3, AARS2, NUSAP1, TRAF4, ANO4, EPB41L3, SLC6A16, HJURP, DCP2, ARID3B, TTLL4, NOS3, ART5, METTL22, LTK, ACSS3, CCNF, PRRX2, KDM2B, AGBL5, RFC5, CKS1B, LRFN5, TCF19, MTSS2, SLC31A1, CCDC136, APOC1, CORO1C, ARHGAP19, TCIRG1, TMEM185A, PPFIA3, HELQ, TIAM1, TPST2, FUT1, IGLON5, APLNR, CFAP161, PLD2, ADGRE5, HSD17B14, RYR3, ADCY7, PIMREG, ANP32B, GBGT1, CPS1, NTRK3, KCNK17, KIF18B, TRAPPC6A, ZNF266, PRSS16, PAICS, KIAA1958, KLF8, H2BC13, CENPN, HMCN2, FAM20A, ESPL1, CDC6, SPC25, TBXA2R, CCDC69, IGDCC3, ABCC4, PI16, EPB41L5, TGIF2, CHAF1A, MIS18BP1, TK1, H2BC9, ACHE, IL1R1, CARD10, RASGRP2, CIT, H2AC14, HMMR, ADRA2A, PGGHG, TONSL, H4C14, ELFN1, EML4, SEMA6C, ASF1B, SEMA4C, MCM6, ZNF66, IQGAP2, L3MBTL1, HSPA12B, PRRT2, CENPA, CENPW, SLC26A6, LPCAT3, CENPO, TMEM92, FDFT1, CDK9, PCNX1, MEX3A, H2AC8, MYCL, SV2A, ARHGEF2, TEK, MRPL14, ZNF680, DLGAP5, KIF24, EOLA1, BAMBI, NXN, H3C6, CLSPN, HID1, MMAB, PAK3, DSCAM, ARHGEF39, H2BC17, NR6A1, SMTNL1, STARD8, INAVA, CNOT3, SOST, MYRF, ATRNL1, FEN1, H3C4, CDRT4, UBE2C, PDE2A, NFATC4, QPRT, LITAF, CDCA4, NEO1, PTCH1, SPAG5, VWF, SELENBP1, SEMA6A, EGF, MEIS2, AIF1L, SLC19A3, TYMS, NUF2, H3C14, NRG3, PRDM16, UBE2S, OIP5, DBF4B, SHMT1, ASPM, NLRP1, ITGA10, H2AC17, SC5D, TEDC2, EFNB3, RADIL, BCORL1, RPA1, FANCG, SKA3, H1-3, H2AC11, EFS, ARHGAP11B, SSRP1, ACSS2, NOTCH3, KRT19, CNTNAP2, KIF22, NFATC1, MDGA1, GLI2, KIF20A, DPPA4, LPAR5, NINL, DCAF15, CHAF1B, CD79B, AURKA, GLYCTK, GATA2, TMEM74B, SMC4, SPIN4, KNTC1, TNC, MCM3, H2AC7, EFEMP2, OGT, BIRC5, SIPA1, SLC2A9, CYBC1, ARL4D, TNFRSF13C, HROB, NOA1, MGAT3, PCYT1B, CACNG8, FNBP1, NCAPG2, LRP11, CYP2S1, KIF23, INCENP, LHX1, BUB1, ORAI1, PLIN3, DIP2A, TRAF2, CDK1, MCM5, H4C5, AURKB, NUP93, TMEM200B, ATAD5, EPB41L2, MYO3B, OLFML3, HOPX, F2RL2, SERPING1, SACK1D, CDCA2, ZWINT, CSRP2, ACVR2B, H4C15, IQGAP3
Column: mmc12.xlsx-ST11B-Unnamed_0; mmc12.xlsx-ST11B-ensembl_gene_id

Genes (732): FBXL19, CIT, ZNF462, ELFN1, LPCAT3, KLK1, HLA-DQB1, HMBOX1, DSCAM, RACGAP1, TCF19, WNT9B, PAK1, ESPL1, H3C13, CDCA5, IQGAP2, SV2A, MLEC, SLC6A16, CCNB1IP1, AGER, PARP1, PSTPIP2, POC1A, AEBP1, SREBF2, KIF11, HTRA2, MN1, MDFI, KAT7, SPON1, IFI16, CKAP2L, RNASEH2A, CECR2, TRAF4, PKP4, MYB, USHBP1, CDCA4, P3H2, KIF22, PLCXD1, TMEM97, H2BC5, HMGA1, KDM2B, PCDHB15, LAMC3, CDRT4, RPA1, OIP5, KLF8, STIL, BCR, EML4, ADGRA2, H3C1, ITGA2B, H4C2, FASN, ATP8B3, SOST, XRCC3, ADGRE5, SLC2A9, TSPAN5, SLC2A3, FOXM1, POLQ, ANKRD33B, SP6, SPC25, FNBP1, VWF, MYO3B, DACH1, ITGA9, DCP2, IGF2BP1, H4C9, NUDT1, IGLON5, H2AX, LYL1, SNAI1, NINL, ADGRE2, ACSS2, TPX2, CACNG8, FADS1, SYNGAP1, CENPN, EMID1, CORO2A, CACHD1, H1-4, DZIP1, LPAR5, HAPLN3, UCP2, EPB41L3, CSRP2, FDFT1, ADAMTS12, ITGB2, TMEM37, ABCC4, SVEP1, SDCCAG8, MRC2, TENT5B, PDE3B, GAD1, RNF24, FBXO17, CEP128, PLIN3, NCAPH, H2BC13, TMEM74B, RPS6KA1, RASGRP2, SNRPA, RASGRP4, EPHB6, RUNX1T1, CKAP2, ECM1, TMEM63A, KIF24, TOPBP1, DEF6, AARS2, PRTG, OLFML3, BRINP1, TBC1D10C, CHAF1B, STON1, POLA2, IQGAP3, GSTCD, NKD1, SPIN4, TIAM2, EVC2, LRFN5, ERCC2, PROCA1, LAPTM4B, FOXRED1, EFS, KNTC1, HIC2, CDC25C, GSTZ1, HASPIN, PAICS, OTX2, H2BC18, TGIF2, CNTRL, CDT1, ZNF266, ZNF331, CNOT3, TMBIM1, DYRK4, H3C10, FANCA, FANCE, KRT8, NLGN2, FIBCD1, DERA, LPAR2, EPS15, SMC4, ID1, ZNF778, FZD7, MCM3, RADIL, RUNX1, H3C4, PCYT1B, SP5, PLCD1, SELENOP, DZIP1L, KIF23, FEN1, ADSS1, FADS2, SERPING1, NYNRIN, BCORL1, CEP78, MRAP2, PTTG1, FAM20A, CLSPN, ATAD2, ZNF423, PKN3, KIF20A, HMMR, SLC6A6, BUB1, RRM2, EOLA1, H2BC9, CBX1, CARHSP1, TAL1, CCDC150, CCNB2, H3C8, SERPINB9, H2AC11, NFATC4, DPPA4, HVCN1, FLI1, H2AC13, GP1BA, CEMIP2, NDE1, ADCY7, H1-5, NET1, KIFC1, H2AC16, SCD, CENPW, NFATC1, RNASE1, CDC6, DCAF15, ZWINT, SMC2, H1-2, BAMBI, ACSS3, LRRN4, RPL21, HJURP, SELENBP1, SMTNL1, CENPK, TRAPPC6A, DBF4B, ZEB2, PASK, EMC9, RECK, RPS3A, MTSS2, CR1L, MYO15B, H4C15, GABBR1, RAD51B, ZNF680, NLRC3, GBGT1, CDKN3, GRAP2, BUB1B, ORAI1, NOS1AP, NCAPG2, HMGB2, SLC31A1, SBSPON, TCF20, AURKA, MYO7A, LRRC3, SKA3, KIF26A, NXF3, NUP93, CALM3, CDCA7, ITGA10, CCNF, ORC6, DIP2A, HCST, ITGB3BP, KCNK17, RHNO1, AFAP1L2, CCDC34, VANGL2, MELK, HAPLN1, CROCC, AMOT, DEPDC1B, MYBL2, LRP11, HID1, CCHCR1, CYP2S1, PML, TPST2, CTNNBL1, L1TD1, TEAD2, FBL, NLRP1, NTRK3, INSYN2B, FANCD2, GATA2, FANCG, FUT1, RECQL4, RTTN, H4C4, FES, PPP2R5D, PRRT2, UGT3A2, ADRA2A, NEK2, LIFR, PDE2A, HS3ST3A1, GTSE1, REEP4, ZNF93, MCM2, SULT1A2, H4C1, CORO1C, RASL10A, GGCX, PRDM16, SEMA6A, LIN28A, G2E3, WDR62, ZMYND8, H3C12, NUSAP1, GIPR, ARHGAP11A, NOTCH3, CDCA3, SLCO2A1, C1RL, AIF1L, DLG5, MEIS3, H2BC14, CPS1, GLYCTK, FIGNL2, SULT1A3, SALL4, PAK3, PPFIA3, KRT19, ZNF496, KIF15, CDCA2, SEMA4C, ANLN, CCNB1, IFI27, CHTF18, FRAS1, MPST, IGFBP4, LMNB1, SPINDOC, C21orf58, H3C6, WFDC2, DLGAP5, CBX2, APOC1, H3C15, CDC42EP4, ART4, CDC20, JDP2, TEDC2, PKMYT1, CFAP161, THY1, LITAF, CKS2, KIF7, POLD1, EPB41L2, PTCH1, NEMP1, CD24, PLD2, GRIN2D, MCF2L2, COLEC12, LAG3, SALL3, MIS18BP1, CEP72, PLEKHG3, NUP205, TYMS, MEIS2, METTL22, SMAD6, CDCA8, DEPDC1, TIMELESS, PI16, H2AC14, MYRF, PDLIM1, BAIAP2, CENPM, LTK, DTYMK, CCDC69, PLK1, HELQ, ARL4D, CENPA, TMPO, TGFBR1, FAXDC2, TONSL, CYP1A1, SGO2, TMEM185A, VAMP8, IGDCC3, H4C6, DAAM1, LRRN2, ART5, MKI67, AGBL5, ANPEP, TNXB, PIF1, AUNIP, NEO1, SKA1, PRR11, RFWD3, OGT, RPL24, MEX3A, SPECC1, H2AC21, NUF2, AURKB, CPXM1, INCENP, H2AC8, SEZ6L2, DNMT3B, CENPO, FANCI, GSE1, PRX, CARD10, APLNR, MMAB, MRC1, FUT8, GCNT4, TNIK, KIF18B, EPHB4, SACK1D, H2AC17, TROAP, F2RL2, CCDC194, NPM2, ATRNL1, SEMA3G, PGGHG, NOA1, LAMA1, H3C14, LIG1, KIF14, TNC, IL10RA, SULT1A1, SMAD7, NXN, CPAMD8, CLDN7, TRIM71, ZNF813, KIF20B, TACC3, RAD54L, ADCY4, NCAPD3, H2BC11, MGAT3, H1-3, NAGA, C18orf54, GPSM3, PSRC1, ANP32B, EFEMP2, CDC42BPG, CYBC1, EFNB3, ULBP1, LYZ, PCNX1, ABI3, ARHGAP11B, PKDCC, HROB, TYRO3, PIMREG, GLI2, ORC1, CNTNAP2, ASF1B, NR6A1, EPB41L5, ANKS1A, H4C12, NTS, STARD8, THSD8, NOS3, ADORA2A, BCL2L12, PRRX2, NSD2, TMEM92, FCN3, CHAF1A, H2AC4, CENPE, H2AC12, HAUS5, ARHGEF39, KCP, UBE2S, AKR1C3, H2AC20, TRAF2, BIRC5, CDK9, STK26, PRKRIP1, SAMSN1, TOP2A, ARHGAP19, CCDC136, KIAA1958, HSD17B14, ADARB2, PRC1, NCAPD2, TK1, SRC, MCM5, ERVH48-1, NCKAP1L, SLC19A3, KNL1, DIAPH3, INAVA, H2BC17, P2RX4, CENPF, ERF, H4C5, SLCO4C1, MYO1F, CD300LG, PAGR1, NTAQ1, ANO4, CEP85, ASTN2, DDX11, TTLL4, FANCM, QPRT, APOBEC3D, TEAD4, ACVR2B, SP9, SMAGP, POLE, KIF2C, ARHGEF2, CHEK2, SULT1A4, UBE2C, AP1B1, SELL, PINX1, MYORG, TULP3, RFC2, L3MBTL1, PRSS16, CDK1, RYR3, TCIRG1, RCOR2, HMCN2, MPL, RNF26, SELE, MEGF6, GJC1, WDR86, GLUL, ATAD5, ADAMTS10, LFNG, CPED1, NEFH, ZNF66, PLCB3, CDH24, GINS4, HLA-DRB1, ZNF273, NIFK, ZAP70, SC5D, ARID3B, LRRC75B, ADAMTSL2, HOPX, IMPA2, LHX1, AKAP19, H4C11, IL18R1, SHMT1, BST2, IL1R1, SLC9A5, ZBTB39, ATP2A3, CDK5RAP2, CKS1B, EME1, TSC22D3, SHF, EGF, ASPM, TIAM1, NCAPG, TMEM88, TMEM200B, S100A4, H4C8, CALML4, NRG3, BMPER, KIF4A, MYCL, DIO3, TGFBI, TEK, MRPL14, AMIGO2, SIPA1, MAP3K6, AACS, MCM6, ZNF765, MMD, SALL1, ACHE, TRPV4, MDGA1, H2BC15, SOX5, SPC24, SGK1, SAPCD2, HAAO, RPL35, MACROH2A2, SPAG5, MAD2L1, ZNF124, KDR, CCNA2, TBXA2R, SLC26A6, DOCK7, LPIN2, H4C14, PPIH, SOX7, FBLN1, ZNF560, ZMYM3, LMNB2, SSRP1, HEY2, BAIAP3, CD79B, MCM10, HSPA12B, H4C3, H3C7, SEMA6C, SERHL2, RFC5, TNFRSF13C, BAIAP2L1, H2AC7
Column: mmc12.xlsx-ST11B-hgnc_symbol

Paper: PMC12546991 (part 6 of 6)
